Gene lists read by software from the paper's tables and supplementary files (Rummagene). Names were converted to human gene symbols, whatever the organism studied; row order is not kept.

Genes (2210): ABCC4, ABCE1, ABI3, ABRACL, ABRAXAS2, ABT1, ACADM, ACAP1, ACAP2, ACAT2, ACOXL, ACTB, ACTG1, ACTL6A, ACTMAP, ACTR2, ACTR3, ACTR8, ADA, ADAM8, ADAR, ADAT1, ADAT2, ADCY7, ADGRF3, ADGRG5, ADK, ADNP, ADPGK, ADPRH, ADPRS, AEN, AFTPH, AGO2, AGPAT5, AHCY, AHRR, AICDA, AIM2, AIMP1, AK2, AKNA, AKR1A1, ALDH18A1, ALG10, ALG10B, ALG11, ALYREF, AMIGO3, ANAPC1, ANAPC10, ANGPTL6, ANKIB1, ANKLE1, ANKRD13A, ANKRD33B, ANKRD37, ANKRD44, ANP32A, ANP32B, ANP32E, ANXA6, AP1S3, AP3M1, AP3S1, APAF1, APBA3, APBB1IP, APEX1, API5, APOBEC3B, APOBEC3C, APOBEC3D, APOBEC3F, APOBEC3G, APOBEC3H, APPL1, AQR, ARF6, ARHGAP11A, ARHGAP15, ARHGAP17, ARHGAP30, ARHGAP45, ARHGDIB, ARID1A, ARID3A, ARID3B, ARL11, ARL5A, ARL6IP6, ARPC1B, ARPC2, ARPC3, ARPC4, ARPC5, ARPC5L, ASB7, ASCC1, ASCC3, ASF1B, ASPM, ATAD2, ATAD2B, ATAD5, ATF7IP, ATIC, ATM, ATP11B, ATP5MC2, ATP6V0A2, AURKA, AURKB, AZIN1, B2M, B3GNT2, B4GALT6, BACC1, BAK1, BARD1, BATF, BATF3, BAX, BAZ1A, BCAS4, BCAT1, BCCIP, BCDIN3D, BCL2, BCL2A1, BCL2L10, BCL2L11, BCL2L12, BEND4, BFSP2, BHLHE22, BID, BIRC3, BIRC5, BIRC6, BLK, BLM, BLNK, BLOC1S5, BMAL2, BMF, BMS1, BNIP1, BOLA2, BOLA2B, BOLA3, BORA, BORCS5, BPNT1, BRCA1, BRCA2, BRI3BP, BRIP1, BRIX1, BST2, BTAF1, BTF3, BTLA, BTN2A2, BTN3A2, BUB1, BUB1B, BUB3, C16orf54, C17orf75, C1QBP, C1orf174, C21orf58, C21orf91, C3orf38, C4orf46, C5orf15, C5orf34, C6orf62, C8orf76, C9orf40, CAD, CAND1, CAPRIN1, CAPZA1, CARD11, CARM1, CARMIL2, CASP2, CASP3, CBFB, CBL, CBX3, CBX5, CCDC134, CCDC138, CCDC167, CCDC18, CCDC28B, CCDC32, CCDC51, CCDC59, CCDC77, CCDC88C, CCL17, CCL22, CCNA2, CCNB1, CCNB1IP1, CCNB2, CCNC, CCND2, CCNE1, CCNF, CCNG1, CCNI2, CCNK, CCNT1, CCR10, CCR6, CCR7, CCR8, CCT2, CCT3, CCT4, CCT5, CCT6A, CCT7, CCT8, CD180, CD19, CD200R1, CD22, CD226, CD244, CD27, CD274, CD28, CD2AP, CD300A, CD37, CD38, CD40, CD48, CD52, CD53, CD58, CD69, CD70, CD74, CD79A, CD79B, CD80, CD82, CD83, CD84, CD86, CDC123, CDC20, CDC23, CDC25A, CDC25C, CDC27, CDC40, CDC42, CDC42SE2, CDC45, CDC6, CDC7, CDCA2, CDCA3, CDCA4, CDCA5, CDCA7, CDCA7L, CDCA8, CDK1, CDK12, CDK2, CDK4, CDK6, CDK7, CDKAL1, CDKN2A, CDT1, CDV3, CEACAM21, CEBPZ, CENPA, CENPC, CENPE, CENPF, CENPH, CENPK, CENPL, CENPM, CENPN, CENPO, CENPQ, CENPU, CENPW, CEP128, CEP135, CEP152, CEP192, CEP20, CEP295, CEP55, CEP57, CEP72, CEPT1, CERKL, CGAS, CHAC2, CHAF1A, CHAF1B, CHAMP1, CHCHD2, CHEK1, CHEK2, CHFR, CHI3L2, CHMP5, CHRNA5, CHRNA6, CHST11, CHST12, CHTF8, CIAO2A, CIITA, CINP, CIP2A, CKAP2, CKAP2L, CKS1B, CKS2, CLC, CLEC17A, CLEC2D, CLEC6A, CLIC1, CLN6, CLNK, CLNS1A, CLP1, CLPP, CLSPN, CMC1, CMPK2, CMTR1, CMTR2, CNOT1, CNOT10, CNOT11, CNOT7, CNOT9, CNPY3, CNR2, CNTRL, COA1, COA4, COL19A1, COMMD8, COPB1, COQ5, CORO1A, CORO7, COTL1, COX15, COX17, COX18, CPOX, CPSF2, CPSF3, CR1L, CR2, CREB1, CRLF3, CRYBG1, CRYZ, CSE1L, CSF2RB, CSK, CSNK1G1, CSNK2A1, CSNK2A3, CSTF1, CSTF3, CTDSPL2, CTR9, CTSH, CWC27, CWF19L1, CYB5R4, CYB5R5, CYBA, CYBC1, CYLD, CYP51A1, CYP7B1, CYREN, CYTH1, CYTIP, DAP3, DAPP1, DARS1, DARS2, DAZAP1, DBF4, DBI, DCAF12, DCAF13, DCAF17, DCAF7, DCLRE1A, DCLRE1B, DCLRE1C, DCP2, DCPS, DCTN5, DCTPP1, DCUN1D5, DDB2, DDHD1, DDIAS, DDX18, DDX21, DDX28, DDX39A, DDX41, DDX46, DDX47, DDX50, DDX54, DDX59, DDX6, DDX60, DEF6, DEK, DENND11, DENND1C, DENND2D, DENND4A, DENR, DEPDC1, DEPDC1B, DFFA, DGUOK, DHFR, DHTKD1, DHX15, DHX33, DHX37, DHX58, DHX9, DIAPH3, DIS3, DLGAP5, DMXL1, DNA2, DNAAF2, DNAJC14, DNAJC2, DNMT1, DNMT3A, DOCK10, DOCK2, DOCK8, DOK1, DOK3, DOT1L, DPH2, DPH5, DPM1, DPP3, DR1, DRAM2, DSCC1, DSN1, DTL, DTX3L, DTYMK, DUS2, DUSP10, DUSP11, DUSP16, DUSP2, DUSP22, DUSP4, DUSP5, DUT, E2F1, E2F2, E2F5, E2F7, E2F8, EAF2, EARS2, EBI3, ECD, ECT2, EDEM1, EDRF1, EED, EEF1A1, EEF1B2, EEF1G, EFL1, EFTUD2, EHD1, EHD4, EHMT1, EIF2A, EIF2AK1, EIF2AK2, EIF2AK3, EIF2D, EIF2S1, EIF2S2, EIF2S3B, EIF3D, EIF3E, EIF3H, EIF3I, EIF3M, EIF4A3, EIF4B, EIF5A, EIF5AL1, ELAVL1, ELF1, ELK4, EME1, EMG1, EMID1, ENO1, ENTPD1, EPRS1, EPSTI1, ERAP1, ERAP2, ERH, ERI1, ERICH5, ERP29, ERP44, ESCO1, ESCO2, ESPL1, ETAA1, ETS1, ETV3L, ETV4, ETV7, EVI2B, EXO1, EXOC5, EXOSC1, EXOSC2, EXOSC3, EXOSC5, EXOSC7, EXOSC8, EXOSC9, EYA3, EZH2, FAAP24, FADD, FAM111A, FAM111B, FAM117A, FAM162A, FAM78A, FAM91A1, FANCA, FANCD2, FANCF, FANCG, FANCI, FANCL, FANCM, FARSA, FARSB, FAS, FASTKD1, FASTKD3, FASTKD4, FAU, FBL, FBXO16, FBXO22, FBXO33, FBXO43, FBXO46, FBXO5, FBXO6, FCER2, FCGR2B, FCHSD2, FCMR, FCRL4, FCRL5, FCRLA, FCRLB, FDFT1, FDPS, FDXACB1, FEN1, FERMT3, FFAR1, FGF11, FGF8, FGR, FIGNL1, FIP1L1, FIRRM, FLVCR1, FMNL1, FMNL3, FNBP1, FOCAD, FOXM1, FRG1, FSBP, FSCN1, FUBP1, G3BP1, GABPB1, GALK2, GAPDH, GAR1, GARS1, GART, GATC, GBP5, GCH1, GCN1, GCSAM, GDI2, GEMIN2, GEMIN5, GEMIN6, GEMIN7, GEN1, GFI1, GGA2, GID8, GIMAP2, GINS1, GINS2, GINS4, GIPR, GLCCI1, GLDC, GLE1, GLO1, GLRX3, GM2A, GMFG, GMIP, GMPPB, GMPS, GNA13, GNAI3, GNG5, GNGT2, GNL2, GNL3, GPATCH2L, GPCPD1, GPI, GPN1, GPN3, GPR132, GPR141, GPR15, GPR160, GPR183, GPR55, GPR65, GPSM3, GRAP, GRAP2, GRAPL, GRB2, GRK3, GRK6, GSDME, GSTCD, GTF2B, GTF2E1, GTF2E2, GTF2H2, GTF2H3, GTF3C2, GTF3C3, GTPBP1, GTPBP4, GTSE1, GUF1, H1-2, H1-5, H2AC13, H2AX, H2AZ1, H2BC11, H2BC12, H2BC13, H3C12, H4C11, HASPIN, HAT1, HAUS1, HAUS2, HAUS4, HAUS6, HAUS8, HCLS1, HCST, HDAC1, HDAC2, HDAC3, HDHD5, HDIP1, HEATR1, HELB, HELLS, HELZ2, HERC5, HESX1, HINT1, HIVEP1, HJURP, HLA-A, HLA-B, HLA-C, HLA-DMA, HLA-DMB, HLA-DOA, HLA-DOB, HLA-DPA1, HLA-DPB1, HLA-DQA1, HLA-DQA2, HLA-DQB1, HLA-DRA, HLA-DRB1, HLA-F, HMBS, HMG20A, HMGA1, HMGB2, HMGN1, HMGN2, HMGN4, HMGXB4, HMHB1, HMMR, HMSD, HMX2, HMX3, HNRNPA2B1, HNRNPAB, HNRNPC, HNRNPD, HNRNPF, HNRNPK, HNRNPL, HNRNPR, HNRNPU, HNRNPUL1, HPDL, HROB, HS2ST1, HSD17B7, HSH2D, HSPA14, HSPA4, HSPD1, HTRA2, HTT, HVCN1, IARS1, IBTK, ICAM3, ICOSLG, IER5, IFI16, IFI30, IFI35, IFI44, IFI44L, IFIH1, IFIT2, IFIT3, IFITM1, IFNA13, IFNA2, IFNA6, IFNAR2, IFT25, IGF2BP3, IGFLR1, IKZF1, IKZF2, IKZF3, IL10, IL10RB, IL12A, IL12B, IL12RB1, IL12RB2, IL16, IL21R, IL23A, IL23R, IL24, IL27RA, IL2RA, IL2RB, IL32, IL4, IL40, IL4I1, IL7, ILDR1, ILF2, IMP4, INCENP, INIP, INPP5B, INPP5D, INSIG2, INTS12, INTS13, INTS14, INTS2, INTS4, INTS6, INTS7, INTS9, IPCEF1, IQCB1, IQGAP2, IQGAP3, IRAG2, IREB2, IRF2, IRF4, IRF5, IRF7, IRF8, IRF9, ISG15, ISG20, ISY1, ITGA4, ITGAL, ITGB2, ITGB3BP, ITGB7, ITPR2, ITPRIPL1, ITSN2, JAK3, JPT1, KARS1, KBTBD8, KCNA3, KCNN3, KCNN4, KCTD20, KCTD5, KDM2B, KDM4B, KHDRBS1, KHSRP, KIAA0586, KIAA1586, KICS2, KIF11, KIF14, KIF15, KIF18A, KIF18B, KIF20A, KIF20B, KIF22, KIF23, KIF2A, KIF2C, KIFC1, KLHDC4, KLHDC7B, KLHL12, KLHL36, KLHL6, KLHL9, KLLN, KNL1, KNTC1, KPNA2, KPNB1, KRR1, KSR1, KTI12, KYNU, L2HGDH, LACTB, LAG3, LAMP3, LAP3, LAPTM5, LARP4B, LAT2, LAX1, LBR, LCK, LCORL, LCP1, LDAH, LDHA, LEO1, LEUTX, LGALS14, LGALS9, LGMN, LIG1, LILRB1, LIMD1, LIMD2, LIN54, LIN9, LINS1, LITAF, LMAN1, LMNB1, LMNB2, LNPEP, LPCAT1, LPGAT1, LPXN, LRBA, LRIF1, LRPPRC, LRR1, LRRC40, LRRC58, LRRK1, LSM12, LSM2, LSM3, LSM4, LSM5, LSM6, LSM7, LSM8, LSP1, LTA, LY6E, LY75, LY86, LY9, LYN, LYPLA1, M6PR, MACC1, MACROD2, MAD1L1, MAD2L1, MAD2L1BP, MAGOH, MAGOHB, MAIP1, MAK16, MALT1, MAN2B1, MANEA, MAP2K6, MAP4K1, MAP4K2, MAPK1IP1L, MAPK6, MAPKAP1, MAPRE1, MARS2, MASTL, MAT2B, MB21D2, MBD2, MBD4, MCCC2, MCM10, MCM2, MCM3, MCM4, MCM5, MCM6, MCM7, MCM8, MCOLN2, MCPH1, MCTP2, MCUB, MDFIC, MDM2, ME2, MED1, MED18, MED28, MED30, MED6, MELK, MEMO1, METAP2, METTL13, METTL15, METTL16, METTL18, METTL2A, METTL8, MFAP1, MFN1, MFNG, MGAT2, MGME1, MICB, MIEF1, MIF4GD, MIMS1, MIS12, MIS18A, MIS18BP1, MITD1, MIX23, MIXL1, MKI67, MLH1, MLLT3, MMS22L, MND1, MNDA, MNX1, MOB1A, MOB3A, MPHOSPH9, MR1, MRE11, MREG, MRM2, MRPL11, MRPL13, MRPL16, MRPL17, MRPL19, MRPL22, MRPL23, MRPL3, MRPL30, MRPL37, MRPL39, MRPL4, MRPL42, MRPL44, MRPL9, MRPS12, MRPS16, MRPS18C, MRPS27, MRPS30, MRPS31, MRPS33, MRRF, MRTO4, MS4A1, MSC, MSH2, MSH3, MSH5, MSH6, MTA2, MTBP, MTDH, MTERF1, MTERF3, MTF2, MTFP1, MTFR2, MTHFD1, MTHFD2, MTIF2, MTMR4, MTPN, MTRF1, MX1, MX2, MYB, MYBL2, MYCBP, MYCBP2, MYD88, MYO1E, MYO1G, MYO3B, MYO9B, MZB1, N4BP2, N4BP3, NAA15, NAA35, NAP1L1, NARS2, NASP, NAT1, NAT10, NBN, NCAPD2, NCAPD3, NCAPG, NCAPG2, NCAPH, NCBP1, NCBP2, NCF1, NCF2, NCKAP1L, NCOA3, NCR2, NCR3, NDC1, NDC80, NDE1, NECAP2, NEDD1, NEIL3, NEK2, NEK6, NEK8, NEMP1, NEMP2, NEU3, NEUROG2, NFE2L3, NFKB1, NFKB2, NFKBID, NFKBIE, NFX1, NGLY1, NHP2, NIFK, NIN, NIP7, NIPA2, NIPSNAP1, NLRC5, NLRP2, NMD3, NME1, NME2, NME6, NMI, NOA1, NOB1, NOC3L, NOD2, NOL11, NOL8, NOLC1, NOP10, NOP14, NOP16, NOP2, NOP56, NOP58, NOPCHAP1, NPAT, NPM1, NPM3, NR3C1, NRAS, NRM, NRROS, NSA2, NSD2, NSMAF, NSMCE2, NSMCE3, NSUN2, NSUN3, NSUN5, NT5C3A, NT5DC1, NUBP1, NUCLEOLIN, NUDCD1, NUDT1, NUDT19, NUDT21, NUF2, NUFIP1, NUGGC, NUP107, NUP153, NUP160, NUP205, NUP210, NUP37, NUP42, NUP43, NUP50, NUP58, NUP62, NUP88, NUP93, NUS1, NUSAP1, OAS1, OAS2, OAS3, OASL, OBI1, OCSTAMP, ODC1, OIP5, OLA1, OR2B6, OR2G6, OR2T10, OR2T2, OR2T29, OR2T3, OR2T34, OR2T35, OR2T5, OR4C6, OR56B1, OR5H2, OR5H6, OR5K3, OR5K4, OR6S1, ORC1, ORC6, OSBPL3, OST4, OTUD6B, OTULIN, OXA1L, OXSR1, P2RX5, P2RY11, P4HA1, PA2G4, PABPC1, PAICS, PAK2, PALB2, PARG, PARP1, PARP14, PARP15, PARP4, PARP9, PARPBP, PARS2, PARVB, PARVG, PASK, PATL1, PATL2, PAX5, PBK, PCBP1, PCLAF, PCNA, PDCD1, PDCD10, PDCD11, PDCD1LG2, PDCD2, PDCD2L, PDE6G, PDE7A, PDF, PDK1, PDS5A, PDS5B, PDSS1, PELI1, PES1, PEX2, PFAS, PFDN6, PFKFB4, PFKL, PFN1, PGAM1, PGAM5, PGBD4, PHACTR1, PHB1, PHB2, PHF19, PHF5A, PI4K2B, PIAS1, PIF1, PIGB, PIGS, PIK3AP1, PIK3CD, PIK3CG, PIK3R5, PIMREG, PINX1, PKM, PLA1A, PLAC8, PLAGL2, PLCG2, PLD4, PLEK, PLEKHA2, PLEKHF2, PLEKHG7, PLGRKT, PLK1, PLK4, PLXNC1, PMAIP1, PMM2, PMPCB, PMS2, PNOC, PNPT1, POC1A, POC5, POFUT4, POLA2, POLD1, POLD3, POLD4, POLE2, POLH, POLK, POLQ, POLR1B, POLR1C, POLR1D, POLR1E, POLR1F, POLR1H, POLR2B, POLR2D, POLR2G, POLR3D, POLR3G, POLR3K, POM121, POMK, POMP, POP1, POT1, POU2AF1, POU2F2, PPA1, PPA2, PPAN, PPAT, PPCDC, PPHLN1, PPIA, PPIG, PPIH, PPIL3, PPP1CA, PPP1CC, PPP1R8, PPP2R2A, PPP2R5E, PPP4C, PPP6R1, PRC1, PRDM15, PRELID1, PRELID3B, PRIM1, PRIM2, PRKCD, PRKDC, PRMT1, PRMT2IP, PRMT5, PRMT6, PRORP, PROSER1, PRPF18, PRPF4, PRPF40A, PRPSAP2, PRR11, PRR14L, PRRC2C, PSD4, PSIP1, PSMA1, PSMA2, PSMA3, PSMA4, PSMA5, PSMA6, PSMB10, PSMB2, PSMB4, PSMB8, PSMB9, PSMD13, PSMD14, PSME1, PSME2, PSME3, PSPC1, PTAFR, PTBP1, PTBP3, PTDSS1, PTEN, PTGES3, PTK2B, PTMA, PTPN1, PTPN2, PTPN22, PTPN6, PTPN7, PTPRC, PTPRCAP, PTRH2, PTTG1, PUM3, PUS10, PUS7, PUS7L, PWP1, PYCR1, PYROXD1, QPCTL, QRSL1, QTRT2, RAB30, RAB35, RAB3GAP2, RAB42, RAB8A, RAB8B, RABGAP1L, RABGGTB, RAC2, RACGAP1, RACK1, RAD17, RAD18, RAD50, RAD51, RAD51AP1, RAD51B, RAD51C, RAD51D, RAD54B, RAD54L, RALB, RAMAC, RAN, RANBP1, RARS1, RASAL3, RASGRP3, RASSF6, RAVER1, RB1, RBBP4, RBBP5, RBBP6, RBBP8, RBFA, RBIS, RBL1, RBM12, RBM12B, RBM15, RBM27, RBM34, RCBTB2, RCC1, RCC2, RCSD1, RECQL, RECQL4, REL, RELB, RELT, REXO4, RFC1, RFC2, RFC3, RFC4, RFC5, RFFL, RFT1, RFTN1, RFWD3, RFX5, RFX7, RGS1, RGS10, RGS19, RHBDF2, RHEBL1, RHNO1, RHOF, RHOG, RHOH, RIC1, RILPL2, RINL, RIPK2, RIT1, RMC1, RMI1, RMI2, RNASEH1, RNASEH2A, RNASEH2B, RNASET2, RNF111, RNF121, RNF168, RNF181, RNF19A, RNF213, RNF34, RNF4, RNGTT, RNMT, RO60, RPA1, RPA2, RPA3, RPAP3, RPF2, RPIA, RPL10A, RPL11, RPL12, RPL13A, RPL14, RPL15, RPL17, RPL18, RPL18A, RPL19, RPL22, RPL22L1, RPL23, RPL23A, RPL24, RPL26, RPL27, RPL27A, RPL28, RPL29, RPL3, RPL30, RPL31, RPL32, RPL34, RPL35, RPL35A, RPL36, RPL36AL, RPL37, RPL37A, RPL38, RPL4, RPL41, RPL5, RPL6, RPL7, RPL7A, RPL8, RPLP0, RPLP2, RPS10, RPS11, RPS12, RPS13, RPS14, RPS15A, RPS16, RPS18, RPS19, RPS2, RPS20, RPS21, RPS23, RPS24, RPS25, RPS27A, RPS29, RPS3, RPS3A, RPS5, RPS6, RPS6KA1, RPS7, RPS8, RPSA, RPUSD2, RRAS2, RRM1, RRM2, RRM2B, RRP1, RRP1B, RRP9, RSL1D1, RSL24D1, RSPRY1, RTCA, RTP4, RTRAF, RTTN, RUBCN, RUBCNL, RUFY4, RUMY1, RUMY2, RUMY4, RUNX3, RUVBL1, S100PBP, S1PR2, S1PR4, SAAL1, SAMD10, SAMD7, SAMD9, SAMD9L, SAMSN1, SAP30, SARNP, SART3, SASS6, SCAF11, SCAF4, SCFD2, SCIMP, SCLT1, SCLY, SCO1, SEC23B, SEC24A, SEC24C, SEC61B, SEC61G, SEH1L, SEL1L3, SELENOH, SELL, SELPLG, SEM1, SEMA4A, SEMA7A, SEPTIN1, SEPTIN9, SERBP1, SERP1, SERPINB10, SERPINB9, SERPINE3, SET, SETX, SF3A3, SF3B3, SF3B5, SF3B6, SFMBT2, SFT2D1, SFXN1, SGMS1, SGO1, SGO2, SGPP1, SGPP2, SH2B2, SH2D2A, SH3BP1, SHCBP1, SHKBP1, SHLD1, SHMT2, SHOC2, SIDT1, SIGLEC15, SIKE1, SINHCAF, SIPA1, SIPA1L3, SIT1, SKA1, SKA3, SKAP1, SKP2, SLAMF1, SLAMF6, SLAMF7, SLBP, SLC10A7, SLC12A6, SLC12A8, SLC15A4, SLC17A9, SLC25A17, SLC25A19, SLC25A32, SLC25A40, SLC25A46, SLC2A5, SLC2A6, SLC30A6, SLC35F2, SLC39A9, SLC43A3, SLC60A2, SLC7A6OS, SLCO5A1, SLFN12L, SLFN13, SLFN14, SLX4IP, SMAP2, SMARCA5, SMARCAL1, SMARCB1, SMARCC1, SMC2, SMC3, SMC4, SMC6, SMCHD1, SMCO2, SMCR8, SMG8, SMIM15, SMIM3, SMN1, SMNDC1, SNAP23, SND1, SNRNP200, SNRNP40, SNRPA, SNRPA1, SNRPB, SNRPB2, SNRPC, SNRPD1, SNRPD2, SNRPD3, SNRPE, SNRPF, SNRPG, SNX11, SNX20, SNX25, SNX29, SNX4, SNX5, SNX8, SOCS1, SOCS4, SORL1, SP100, SP110, SP140, SPAG1, SPAG5, SPATS2, SPC24, SPC25, SPCS1, SPDL1, SPG11, SPIB, SPN, SPTY2D1, SQLE, SRBD1, SRGN, SRP54, SRP72, SRPK1, SRSF1, SRSF10, SRSF9, SS18L2, SSBP1, SSR1, SSR3, SSRP1, ST3GAL2, ST6GAL1, ST6GALNAC4, ST7, ST8SIA4, STAG3, STAMBPL1, STAP1, STARD4, STAT1, STIL, STK10, STK17A, STK17B, STK4, STOML2, STRBP, STT3B, STX11, STX17, STYX, STYXL1, SUB1, SUMO2, SUPT16H, SUSD3, SUV39H2, SUZ12, SWAP70, SYK, SYMPK, SYNCRIP, SYNGR2, SZRD1, TACC3, TAF1A, TAF1D, TAF2, TAF4B, TANK, TAOK3, TAP1, TAP2, TARS1, TARS2, TASOR, TBC1D10C, TBC1D22A, TBC1D31, TBK1, TBX21, TBXT, TCAF2, TCEA1, TCEANC2, TCERG1, TCF19, TCF20, TCF3, TCF7, TCL1A, TCOF1, TCP1, TDG, TDP1, TEC, TEDC2, TENT2, TET2, TET3, TEX10, TEX9, TFAM, TFB1M, TFB2M, TFDP1, TFEB, TFRC, TGDS, TGFB1, TGFBRAP1, TGIF2, TGS1, THEMIS2, THG1L, THOC3, THOC7, THOP1, TIAL1, TICAM1, TICRR, TIFA, TIGAR, TIMCC, TIMELESS, TIMM10, TIMM9, TIPE2, TIPIN, TIPRL, TK1, TLK1, TLR1, TLR10, TLR6, TLR9, TM7SF3, TMA16, TMC6, TMC8, TMED8, TMEM102, TMEM106A, TMEM131, TMEM131L, TMEM156, TMEM161B, TMEM186, TMEM209, TMEM243, TMEM256, TMEM258, TMEM268, TMEM68, TMEM69, TMPO, TMPPE, TMPRSS3, TMX1, TNF, TNFAIP3, TNFAIP8, TNFRSF10B, TNFRSF13B, TNFRSF13C, TNFRSF14, TNFRSF17, TNFRSF18, TNFRSF8, TNFRSF9, TNFSF11, TNFSF13B, TNFSF4, TNFSF9, TNIP1, TNPO3, TOMM22, TOMM40, TOMM5, TONSL, TOP1, TOP2A, TOP3A, TOPBP1, TOR3A, TP53, TP73, TPI1, TPP2, TPR, TPX2, TRA2B, TRAF1, TRAF2, TRAF3, TRAF3IP3, TRAF4, TRAFD1, TRAIP, TRAP1, TRAPPC1, TRAPPC6A, TREML2, TREX1, TRIAP1, TRIM14, TRIM21, TRIM22, TRIM25, TRIM26, TRIM34, TRIM38, TRIM44, TRIM5, TRIM56, TRIM59, TRIM61, TRIM69, TRIP13, TRMT10C, TRMT1L, TRNT1, TROAP, TRPM7, TRPV2, TSLIG1, TSLIG3B, TSPAN33, TSR1, TTC24, TTC27, TTC9C, TTF1, TTF2, TTI1, TTI2, TTK, TUBB, TUT7, TWNK, TXN, TXNDC11, TXNDC5, TYK2, TYMS, TYW3, U2AF1, U2AF2, U2SURP, UBA52, UBA6, UBALD2, UBAP2, UBAP2L, UBD, UBE2C, UBE2E1, UBE2J1, UBE2L6, UBE2N, UBE2S, UBE2T, UBE2Z, UBR5, UBR7, UBXN7, UCHL5, UCK2, UCP2, UFL1, UHMK1, UMPS, UNC119, UNC13D, UNC93B1, UPF2, URB2, USP1, USP10, USP18, USP37, USP48, USP6NL, USP7, UTP15, UTP18, UTP23, UTP3, UTP4, UTP6, UVRAG, VASH2, VAV1, VAV2, VDAC1, VHL, VOPP1, VPS25, VPS26C, VRK1, VRK2, VTI1A, WAPL, WARS1, WASHC4, WBP11, WDCP, WDFY1, WDFY4, WDHD1, WDR12, WDR3, WDR36, WDR4, WDR41, WDR43, WDR54, WDR75, WDR76, WDR77, WDR89, WDR91, WIPF1, WNT10A, WRAP53, WRN, XCL1, XKR6, XPO1, XPO5, XRCC2, XRCC4, XRCC5, XRCC6, XRN1, YARS2, YBX1, YDJC, YEATS2, YEATS4, YME1L1, YRDC, ZBED4, ZBP1, ZBTB1, ZBTB11, ZBTB2, ZBTB24, ZBTB25, ZBTB32, ZBTB5, ZC3H12C, ZC3H12D, ZC3H15, ZC3H7A, ZC3HAV1, ZC3HAV1L, ZCCHC10, ZCCHC4, ZCCHC7, ZCCHC9, ZDHHC12, ZDHHC18, ZFAT, ZFP64, ZFP69B, ZGRF1, ZMAT3, ZNF100, ZNF101, ZNF107, ZNF146, ZNF207, ZNF215, ZNF217, ZNF257, ZNF264, ZNF267, ZNF277, ZNF292, ZNF296, ZNF317, ZNF318, ZNF367, ZNF45, ZNF460, ZNF480, ZNF485, ZNF490, ZNF525, ZNF526, ZNF550, ZNF557, ZNF581, ZNF586, ZNF587B, ZNF609, ZNF619, ZNF654, ZNF66, ZNF669, ZNF675, ZNF695, ZNF714, ZNF724, ZNF736, ZNF738, ZNF749, ZNF765, ZNF766, ZNF770, ZNF780A, ZNF79, ZNF800, ZNF813, ZNF845, ZNF850, ZNF852, ZNF878, ZNF90, ZNF92, ZNF93, ZNFX1, ZPR1, ZSCAN12, ZUP1, ZWILCH, ZWINT, ZYG11A
Column: 41467_2020_20087_MOESM11_ESM.xlsx-Supplementary_Data_8B-FinucaneSEG_Cells_EBV-transformed_lymphocytes
Caption: S-LDSC. We determined that the non-coding annotations retained the bulk of the overall signals (**8**)  Supplementary Dataset 8

Paper: PMC7721881 (part 37 of 81)
